Paper: PMC6405943
Source: Rummagene, which extracts columns of genes from supplementary tables. Genes are given as human symbols even where the study used another organism, and not in the table's order.

Column: 41467_2019_8917_MOESM13_ESM.xlsx-Suppelementary_Data_10-Supplementary_Data_10_Annotation_of_genes_under_association_signals_for_sleep_duration
Caption: Supplementary Data 10
Genes (337): ABT1, ADCK1, ADO, AGBL2, ALYREF, AMIGO3, AMT, ANAPC11, APEH, ARCN1, ARHGDIA, ARHGEF15, ARMH3, ARRDC1, ASCC3, ASPSCR1, ATP13A1, AURKB, AUTS2, BANK1, BBX, BCAP29, BCR, BORCS6, BRD8, BSN, BTRC, BUD13, C1QTNF4, C1orf94, C2orf69, CA10, CACNA2D2, CAMKV, CAMTA1, CBY1, CCSER1, CD200R1, CDC23, CDC25C, CELF1, CHCHD3, CHURC1, CILP2, CNKSR2, COG5, CPNE8, CTC1, CUEDC2, CUL7, CUL9, CUTA, CYB561D2, DAB1, DAG1, DARS1, DCXR, DDX17, DMAP1, DMC1, DNAJC1, DNPH1, DPH7, DPYD, DRD2, DUS1L, DUS4L, EFCAB13, EGR1, EGR2, EHMT1, ELOVL3, ERC2, ERI3, ETF1, FADS1, FADS2, FADS3, FAM53C, FBXL15, FBXW4, FEN1, FGF8, FGFR4, FNBP4, FNTB, FOXP1, FOXP2, FTO, GALNT3, GATAD2A, GBF1, GFRA3, GIN1, GJB5, GMIP, GMPPB, GNAI2, GNAO1, GNAT1, GNAZ, GPD2, GPR139, GPR22, GPR26, GPS1, GPX1, GPX2, GRM5, GTPBP1, H2AC11, H2BC11, H2BC12, HAPLN4, HBP1, HCRTR2, HID1, HPS6, HSD17B12, HSPA9, HYAL1, HYAL2, HYAL3, IDNK, IFRD2, IFT46, IL20RB, INKA1, IP6K1, IPO9, ITGB3, JAML, JOSD1, KANSL1, KBTBD4, KCNIP2, KCTD10, KDELR3, KDM3B, KIF20A, KIFC1, KLC4, KLHDC3, KLRG1, KMT2A, KPNB1, KRABD2, KSR2, LAMA2, LCORL, LCT, LDB1, LDB2, LMAN2, LMOD1, LPAR1, LPAR2, LSMEM2, M6PR, MACIR, MAD1L1, MAFG, MAIP1, MAP2, MAP3K19, MAU2, MAX, MBOAT2, MCM6, MEA1, METAP2, METTL15, MGAT3, MLLT10, MMAB, MOGAT3, MON1A, MPZL2, MPZL3, MRPL2, MRPL41, MSL2, MST1, MST1R, MTCH2, MVK, MXD3, MYCBP2, MYO1H, MYRF, NAV1, NCAN, NCOA3, NDUFA13, NDUFS3, NFKB2, NICN1, NME5, NOLC1, NOVA1, NPEPPS, NPM3, NPRL2, NR4A2, NSD1, NUP160, OGA, OLFM2, OR4B1, OR4S1, OR4X1, OR4X2, P4HB, PABPC1L, PAM, PAX8, PBX4, PCCB, PCMTD1, PCYT2, PDE4B, PDE4D, PER1, PFAS, PGAP3, PHF1, PIN1, PITX3, PMEPA1, PNRC1, POLL, PPIP5K2, PPP1R3B, PPP2R3A, PPP2R5D, PPRC1, PRELID1, PRKAR2B, PRKCB, PRKD1, PRKG2, PRSS16, PSD, PSMC3, PTPRG, PTPRJ, PXDNL, PYCR1, R3HDM1, RAB15, RAB36, RAB3C, RAB3GAP1, RAB3IL1, RAC3, RANGRF, RAPSN, RASSF1, RBFOX1, RBM5, RBM6, REEP2, RFNG, RGS14, RHOA, RNF123, RRP36, RSPH14, RTN1, SACK1B, SCAND3, SCN1A, SEMA3B, SEMA3F, SEMA6D, SH3RF1, SHISA4, SHISA6, SIM1, SIRT7, SKIDA1, SLC25A35, SLC26A4, SLC34A1, SLC38A3, SLC39A8, SLC6A3, SLC8A1, SMAD5, SPATS2L, SPOPL, SRF, STAG1, STK4, SUGP1, SUN2, SYNGAP1, SYNGR1, TAB1, TBKBP1, TCF4, TCF7L2, TCTA, TENT4A, TM6SF2, TMEM107, TMEM115, TMEM25, TMEM258, TOMM22, TRAIP, TRPC6, TRPC7, TRPM2, TSSK6, TTBK1, TTC21B, TUSC2, TYW5, UBA7, UBE3B, UBQLN1, UBXN4, USP4, USP49, VAMP2, VRK2, XK, YWHAB, ZCCHC7, ZKSCAN3, ZMYND10, ZMYND19, ZNF343, ZRANB3, ZSCAN12, ZSCAN31

Column: 41467_2019_8917_MOESM15_ESM.xlsx-Supplementary_Data_12-Unnamed_5
Caption: Supplementary Data 12
Genes (7): CAMTA1, FTO, HCRTR2, JHY, SEMA6D, SLC39A8, TCF4

Column: 41467_2019_8917_MOESM20_ESM.xlsx-Supplementary_Data_17-Unnamed_4
Caption: Supplementary Data 17
Genes (24): ARHGAP27, ARRDC1, BTN3A2, C1QTNF4, CTC1, EFCAB13, EHMT1, FADS1, FADS3, FOXP4, LDB1, LRRC37A, LRRC37A2, MAPT, MXD3, NUCKS1, PAM, PLEKHM1, PPIP5K2, PPP2R3A, RBM6, SPAG7, WNT3, YWHAB

Column: 41467_2019_8917_MOESM17_ESM.xlsx-Supplementary_Data_14-Unnamed_4
Caption: Supplementary Data 14
Genes (183): ADO, ANKK1, ARHGAP27, ARL17A, ARRDC1, ASCC3, AURKB, AUTS2, BCAP29, BCL2L12, BORCS6, BTN2A2, BTN3A1, BTN3A2, BUD13, C1orf94, CDC25C, CHCHD3, COG5, CRHR1, CTC1, CUL9, DNAL4, DOK2, DPH7, DRD2, DUS4L, EFCAB13, EGR2, EHMT1, FADS1, FADS2, FAM180B, FANCL, FEN1, FNTB, FOXP2, FTO, GABRR1, GFRA3, GIN1, GNAO1, GP2, GPR22, H1-5, H2AC11, H2AC12, H2AC14, H2AC15, H2AC16, H2AC17, H2BC11, H2BC12, H2BC13, H2BC14, H2BC15, H2BC17, H3C10, H3C11, H3C12, H4C11, H4C12, H4C13, H4C9, HCRTR2, HSD17B12, HTR4, IPO9, IRF3, KANSL1, KBTBD4, KCNMB2, KCTD10, KDM3B, KIF20B, KPNB1, LCT, LMAN2, LPCAT1, LRRC37A, MACIR, MAD1L1, MAPT, MAX, MBOAT2, MCM6, MFHAS1, MLLT10, MMAB, MRPL41, MSL2, MSRA, MVK, MXD3, MYBPC3, MYLK, MYO1H, MYRF, MYT1L, NCALD, NDUFS3, NKAPL, NOVA1, NPEPPS, NPM2, NSF, NTM, OLFM2, OR4B1, PAM, PAX8, PCCB, PCDHB16, PCDHB6, PCDHB7, PCDHB8, PDE4B, PER1, PFAS, PGBD1, PIN1, PLEKHM1, PM20D2, PNPLA7, PNRC1, POM121L2, PPIP5K2, PPP1R3B, PPP2R3A, PRELID1, PRMT1, PRSS16, PSD4, PTPRJ, PUM1, RAB24, RBFOX1, RGS14, RNF130, SACK1B, SCAF1, SCN1A, SDC3, SERTM1, SGCZ, SH3RF1, SHISA4, SKIDA1, SLC39A13, SLC6A3, SMAD5, SPI1, SPPL2C, SPRY2, SRF, SRSF12, STAG1, STH, SUN2, TCF4, TMEM107, TMEM161B, TMEM200A, TMEM258, TOMM34, TRPC6, TRPC7, TTC12, UBE3B, UBL5, UBXN4, UMOD, VAMP2, VRK2, WNT3, XKR6, XPO7, ZCCHC7, ZKSCAN4, ZMYND19, ZNG1B, ZSCAN26, ZSCAN9

Column: 41467_2019_8917_MOESM18_ESM.xlsx-Supplementary_Data_15-Unnamed_4
Caption: Supplementary Data 15
Genes (51): ARHGAP27, ARL17A, CHCHD3, CRHR1, DIS3L, DRD2, DTL, FOXP2, FRS3, GIN1, GNAO1, IPO9, KANSL1, LCTL, LMOD1, LRRC37A, MACIR, MAD1L1, MAP2K1, MAPT, MGAT3, MYBPC3, NSF, PAM, PDE4B, PLEKHM1, POU6F2, PPIP5K2, PRICKLE4, PSMC3, RBM5, RPL4, SACK1B, SGCZ, SHISA4, SLC39A13, SMAD5, SNAPC5, SPI1, SPPL2C, STH, TAB1, TCF4, TIPIN, TOMM34, TOMM6, TRPC7, USP49, VRK2, WNT3, ZWILCH

Column: 41467_2019_8917_MOESM14_ESM.xlsx-Supplementary_Data_11-Unnamed_4
Caption: Supplementary Data 11
Genes (20): BANK1, BTRC, CDC25C, CTC1, CUL9, ERC2, FOXP2, HSD17B12, JHY, KMT2A, KSR2, MAD1L1, MLLT10, PPP2R3A, PRKCB, PTPRJ, RBFOX1, RTN1, SLC6A3, TRPC7
